Gene lists read by software from the paper's tables and supplementary files (Rummagene). Names were converted to human gene symbols, whatever the organism studied; row order is not kept.

Genes (773): AADAT AATF ABCA8 ABCF1 ABHD14B ABL2 ABR ABTB1 ACADS ACAP2 ACBD6 ACCS ACTN2 ACTRT1 ACVRL1 ADD2 ADH5 ADPRS ADSS1 AFAP1L2 AGFG1 AHCYL1 AHNAK2 AIRIM AKNAD1 ALDH7A1 AMDHD2 AMOT AMOTL2 ANGPTL7 ANKHD1 ANKRD13A ANKRD17 ANXA11 AP5Z1 APOL3 APPL1 APPL2 ARFGAP3 ARHGAP12 ARHGAP24 ARHGAP4 ARID3A ARIH2 ARK2N ARL8B ARL9 ARNT ASAH1 ASAP2 ASB9 ASCC2 ASGR1 ASIC2 ATP5PD ATP5PF ATP6AP1 BAG2 BAG3 BAG5 BAIAP2 BBS10 BCAP31 BCCIP BCL10 BDH2 BHMT2 BIN1 BLVRB BNIPL BOP1 BRAF BRMS1 BTC BTN1A1 BTN3A3 C10orf88 C19orf44 C1orf116 C8orf34 C9orf78 CA2 CA3 CACYBP CALCOCO1 CAMK1D CAMK2N2 CAMKV CAPRIN1 CARD18 CARHSP1 CARS1 CASP4 CASS4 CAST CASZ1 CAVIN4 CBX1 CCDC107 CCDC25 CCDC6 CCDC82 CCIN CCL3L3 CD2BP2 CD300LF CD40 CD44 CD68 CDC25C CDC37 CDC42EP3 CDC42EP4 CDC45 CDCA7L CDK2 CDKN1B CDKN2AIP CEP112 CEP72 CEP85 CERS6 CFAP53 CFDP1 CGB3 CHAC2 CHAF1B CHCHD2 CHD2 CHID1 CHORDC1 CIAO1 CIAO2B CIMIP4 CITED1 CLCF1 CLDND2 CLEC10A CLMB CLTA CLTRN CLUL1 CMAS CNDP1 CNN3 CNTROB COG3 COPS2 COPS7A CPB1 CPSF3 CREB1 CSDC2 CSRNP3 CST2 CSTB CSTF1 CT47A11 CTBP2 CTDSP1 CTNNA1 CTRB1 CTTN CWC15 CWF19L2 CXCL9 CYP4A11 CYP4F11 CYSRT1 DAP DAZAP2 DBNDD2 DCAF15 DCAF7 DDI1 DDIT4 DDR2 DDX4 DDX42 DHDH DHPS DHRS4L2 DHRS7B DIO1 DLG3 DMPK DMTN DNAAF11 DNAAF4 DNAAF6 DNAI1 DNAJB6 DNALI1 DNM2 DOK1 DRC3 DRICH1 DSN1 DTD2 DTWD1 DUSP7 DYNC1LI2 DYNLT1 DYRK1B EEF1G EEPD1 EFCAB14 EFS EIF1AY EIF2B5 EIF5 ELF5 EMB ENC1 ENDOV ENO2 ENOPH1 ENSA EPHA3 EPHA7 EPM2AIP1 EPS8L2 EQTN ERCC6L ERF ERMN ERO1B ETS2 ETV4 ETV5 EVI5L EXO1 FABP7 FAM114A2 FAM168B FAM184A FAM194C FAM90A1 FAM9C FBXO6 FBXO7 FBXW11 FCGR1A FCGR3A FGL1 FHL3 FIP1L1 FLT3LG FMNL1 FOXI1 FRMD8 FSD1 FSIP1 GAK GALNT12 GALNT3 GARIN2 GAS7 GATD1 GBE1 GBP6 GFER GIT2 GJA5 GKN1 GMNN GNA11 GNG5 GOLM2 GON7 GORAB GPATCH3 GPBP1L1 GPKOW GPT GRAMD1C GRHL1 GRK3 GTF3C3 GZMM HAUS1 HAUS3 HCFC1R1 HCLS1 HDDC3 HEATR9 HGS HINT1 HIP1R HIPK3 HLCS HMG20A HNF4A HOGA1 HOMER2 HOMER3 HPD HPRT1 HSD17B3 HSH2D HTN3 HYPK IAPP IARS2 ICOS IDI2 IFI35 IFI6 IFNA17 IFNGR2 IFT38 IFT54 IL1R2 IL20RB IL27 ILKAP ILRUN INO80E INSR INTS11 IPMK IRF2 IRF5 IZUMO1 JAG1 JAKMIP2 JCHAIN JMJD6 JOSD2 JTB KANK4 KANSL3 KASH5 KATNAL2 KCNAB2 KCNE4 KCTD10 KCTD7 KIAA0513 KIAA1143 KIAA1217 KIF3C KLC2 KLHL29 KLK13 KPNA2 KPNA5 KRT15 KRT33B KRTAP26-1 LAD1 LAIR1 LASP1 LCP2 LDB1 LDLRAD3 LGALS3 LGALS7 LIG3 LIMD1 LIMS1 LMOD1 LRFN4 LRRC1 LRRN4CL LST1 LURAP1L LYSMD3 LYZL1 LZTFL1 MAIP1 MAK16 MAP2K3 MAP3K10 MAP3K11 MAP3K14 MAP3K2 MAP3K7 MAPRE1 MAPRE2 MARCHF10 MBIP MEAF6 MECOM MED29 MED4 MED6 MED8 MEF2D MESD MFAP1 MFF MGAT4B MIGA2 MITD1 MLIP MLLT3 MOB1A MOB1B MPG MPHOSPH6 MRAP MRPL28 MRPL52 MS4A15 MTCP1 MTHFR MTTP MTUS1 MUCL3 MUSTN1 MXD1 MYL6B MYLK3 MYO5C MYOG NAALADL2 NAB2 NAP1L5 NAPG NCBP2 NCK2 NCOA4 NDE1 NDEL1 NDUFA3 NDUFAB1 NECAB2 NEK10 NEK2 NEK4 NEK9 NELFA NETO1 NEU4 NFKBIA NFKBID NGLY1 NINJ1 NIPAL1 NME8 NMI NMNAT2 NOL4L NOPCHAP1 NR1D1 NR2C2AP NR4A1 NRBF2 NSG1 NSRP1 NUDC NUP133 NUP35 NUP50 OCLN ODF2 OPTN OR10G8 ORAI2 OSBPL8 OSBPL9 OTUB2 OTUD7B OXNAD1 P2RY2 P4HTM PABIR1 PACSIN2 PAGE2 PAGR1 PAH PAIP2 PALS1 PANK3 PAPOLA PARVA PBK PCDHB16 PCGF5 PCID2 PCLO PCMT1 PCYT2 PDCD5 PDCL PDE12 PDE4A PDPK1 PDXDC1 PDZK1 PECAM1 PFDN1 PFN1 PHC3 PHF20L1 PHLDA1 PHYKPL PIBF1 PICALM PICK1 PIGC PIGS PIK3CD PIP4K2A PIP4K2C PKIB PKM PLAC8 PLCL2 PLEKHG5 PLS3 PMEPA1 PNKP PNPLA3 POGZ POLD3 POLR2M POLR3K PPDPF PPDPFL PPIA PPIE PPIL1 PPIL3 PPM1L PPP1R2C PPP1R8 PPP3CA PPT2 PPWD1 PRAP1 PRC1 PRKAB1 PRKAB2 PRKAR2A PRMT2 PROK1 PRPSAP2 PRRC1 PRRC2B PRRT2 PRUNE2 PSMB8 PSMC5 PSMC6 PSMD9 PSME1 PSPH PTCD3 PTCHD1 PTGS2 PTK2B PTPRA PWWP2B RAB3IL1 RABEP2 RAD18 RAD51AP1 RAD51D RALGPS1 RAN RANGAP1 RASGEF1B RASGRP3 RBM17 RCOR3 RCSD1 RELL2 RFX5 RGS10 RGS14 RGS22 RHOXF2 RIOK1 RMDN3 RMI1 RNF113A RNF20 RNLS ROR2 ROS1 RPIA RPL23A RPS6KA6 RPS6KB1 RPTOR RRP15 RSBN1L RSRC2 RSRP1 RTF1 RTKN RUFY3 RUNX1T1 RYBP S100B SAFB2 SAMD8 SASH3 SCAMP2 SEC13 SEC14L2 SEC23B SEC23IP SEC24C SECTM1 SEPHS1 SEPHS2 SEPTIN7 SERAC1 SERTM1 SF3B3 SGCD SH2D2A SH3BP2 SH3GLB1 SIGLEC6 SIRT1 SKA3 SKAP2 SKIL SLC25A20 SLC25A27 SLC6A13 SLC9B2 SLFNL1 SMAP1 SMIM8 SMN2 SMOC2 SMPD3 SNAP23 SNAP25 SNAP29 SNAP91 SNCA SND1 SNRPC SNX19 SNX4 SNX7 SNX9 SOHLH2 SPAG9 SPATA32 SPATA7 SPC24 SPDEF SPDYA SPEM1 SPP1 SPSB1 SPSB2 SRCIN1 SRPX SRPX2 SRSF3 SSBP2 SSBP3 STARD3 STATH STAU1 STK3 STK31 STK33 STK4 STMN2 STRAP STX11 STX2 STX3 SUDS3 SUSD2 SYCE1 SYCP3 SYDE1 SYNDIG1 SYT16 SYTL2 TADA3 TAF6 TAFA5 TAGAP TAOK3 TBC1D23 TBCC TCEAL3 TCEAL5 TCEAL9 TCOF1 TCP11L2 TDG TEAD2 TEKT1 TEKT2 TEN1 TEX2 TGFB1I1 TIGD1 TIPIN TLE3 TMEM100 TMEM134 TMEM170A TMEM18 TMEM237 TMEM263 TMEM270 TMEM31 TMEM92 TMOD1 TMOD2 TMSB10 TMSB4Y TOM1 TOM1L2 TOX2 TPPP TRIM17 TRIM21 TRIM62 TRIP10 TSC22D1 TSKU TSLIG2 TSPY2 TSSC4 TTBK2 TTPAL TUBE1 TWF1 TXN2 TYMS UBE2J2 UBE2R2 UBE2S UBE2V1 UBOX5 UBQLNL UBR3 UBXN6 USF1 USH1C USO1 USP14 VAMP1 VAPA VAT1L VHL VPS33B VPS52 VSIR WASHC2C WEE1 WFDC11 WTAP YAE1 YME1L1 ZBED1 ZC3HC1 ZCCHC8 ZFYVE19 ZFYVE27 ZFYVE28 ZG16B ZHX2 ZMYM3 ZMYM5 ZNF207 ZNF414 ZNF695 ZSCAN18
Column: mmc4.xlsx-S3_-_DRAs-Unnamed_14

Genes (212): ABAT ABHD6 ABLIM1 ACAD8 ACRV1 ACTL7B ACVR1B ADAMTSL1 ADARB1 ADCK1 ADH1B ADPRH ANAPC4 ANPEP ANXA7 AP1AR AP4S1 ARL6 ASAH1 ASF1B ASPSCR1 ATP5F1A AXL BET1L BPIFB1 C16orf86 C1orf162 C5AR2 CABP4 CABP7 CCL17 CCL27 CCNB1IP1 CCT7 CCT8 CDC40 CDK2 CDK20 CDK2AP2 CEP57 CNBP COPE COQ6 CORO1C CPB1 CSDC2 CTC1 CTRB1 DCAF5 DCTN2 DCTN3 DDB1 DDX6 DGKG DPH6 ECH1 ENTREP3 ERO1B EXOSC8 F8 FAM194C FAM50A FGF1 FGFBP2 FLCN FLII FNDC8 FUZ GFOD1 GSDMD GSTA2 GSTM3 H2BC5 HAPLN1 HDAC10 HDAC4 HDAC9 HEMK2 HMCES HMGN1 HPF1 IDH1 IFNA2 IFNA5 IFT81 IL17RB IL1R1 IL23A IL24 IL9 INIP INKA1 INO80E INPP5K JADE1 KCTD13 KIAA0930 KRT15 LARP4 LHFPL4 LIMS1 LMNA LRRC39 LYZL6 MAP1LC3A MAPK12 MARCHF10 MECR MISO1 MMAB MPG MPPE1 MTFR2 MTMR2 MTRF1 NAA25 NDUFS2 NEK9 NELFE NINJ1 NME2 NME5 NOAZFP NPM2 PAH PCCB PCMT1 PCNA PDE9A PEMT PEX7 PHF21B PHYHD1 PHYHIP PLA2G7 PLEKHA3 PMCH PNKP POLL POP7 PPP2R2B PPWD1 PRAC1 PRCP PRKAR2A PRKRIP1 PROZ PSMC4 PTGS2 PTMS PXDC1 PXMP4 RAB10 RAB1B RAB24 RAB39A RAB5IF RAD51 RALGPS1 RDH12 REEP6 REM1 RGS2 RGS3 RPS12 RPS27L RSBN1L RTBDN SCML4 SERP1 SF3B4 SH3RF2 SIRT1 SIRT5 SLC13A3 SLC48A1 SLC7A6OS SPANXC SPZ1 SRSF5 SSX4 ST6GALNAC3 STAC3 STX7 TAFA5 TARDBP TBC1D26 TBC1D7 TGM2 THEM5 TIMD4 TIMM23 TK1 TLL1 TM2D2 TNFSF14 TOMM20 TOMM40L TRIM17 TRIM65 TSBP1 TSSK1B TUBG1 VASH1 WDR88 XIAP XPO5 ZFC3H1 ZFYVE21 ZNF18 ZNF24 ZXDC
Column: mmc4.xlsx-S3_-_DRAs-Unnamed_16

Genes (43): ABAT ADCK1 ADH1B ADPRH ANAPC4 ASPSCR1 ATP5F1A C5AR2 CABP4 CDK2 CDK20 CEP57 CSDC2 CTC1 DDB1 H2BC5 HAPLN1 HDAC4 HMCES IDH1 IL1R1 INIP INO80E LRRC39 MAPK12 MISO1 NDUFS2 NEK9 NELFE PCMT1 PPP2R2B PPWD1 PRKAR2A PSMC4 PTMS RSBN1L SERP1 SF3B4 SLC13A3 TOMM40L UPP1 XIAP ZNF18
Column: mmc4.xlsx-S3_-_DRAs-Unnamed_17

Genes (170): ABHD6 ABLIM1 ACAD8 ACRV1 ACTL7B ACVR1B ADAMTSL1 ADARB1 ANPEP ANXA7 AP1AR AP4S1 ARL6 ASAH1 ASF1B AXL BET1L BPIFB1 C16orf86 C1orf162 CABP7 CCL17 CCL27 CCNB1IP1 CCT7 CCT8 CDC40 CDK2AP2 CNBP COPE COQ6 CORO1C CPB1 CTRB1 DCAF5 DCTN2 DCTN3 DDX6 DGKG DPH6 ECH1 ENTREP3 ERO1B EXOSC8 F8 FAM194C FAM50A FGF1 FGFBP2 FLCN FLII FNDC8 FUZ GFOD1 GSDMD GSTA2 GSTM3 HDAC10 HDAC9 HEMK2 HMGN1 HPF1 IFNA2 IFNA5 IFT81 IL17RB IL23A IL24 IL9 INKA1 INPP5K JADE1 KCTD13 KIAA0930 KRT15 LARP4 LHFPL4 LIMS1 LMNA LYZL6 MAP1LC3A MARCHF10 MECR MMAB MPG MPPE1 MTFR2 MTMR2 MTRF1 NAA25 NINJ1 NME2 NME5 NOAZFP NPM2 PAH PCCB PCNA PDE9A PEMT PEX7 PHF21B PHYHD1 PHYHIP PLA2G7 PLEKHA3 PMCH PNKP POLL POP7 PRAC1 PRCP PRKRIP1 PROZ PTGS2 PXDC1 PXMP4 RAB10 RAB1B RAB24 RAB39A RAB5IF RAD51 RALGPS1 RDH12 REEP6 REM1 RGS2 RGS3 RPS12 RPS27L RTBDN SCML4 SH3RF2 SIRT1 SIRT5 SLC48A1 SLC7A6OS SPANXC SPZ1 SRSF5 SSX4 ST6GALNAC3 STAC3 STX7 TAFA5 TARDBP TBC1D26 TBC1D7 TGM2 THEM5 TIMD4 TIMM23 TK1 TLL1 TM2D2 TNFSF14 TOMM20 TRIM17 TRIM65 TSBP1 TSSK1B TUBG1 VASH1 WDR88 XPO5 ZFC3H1 ZFYVE21 ZNF24 ZXDC
Column: mmc4.xlsx-S3_-_DRAs-Unnamed_18

Genes (160): ABLIM1 ACTL7B AHSA1 AIFM2 AIRIM ALCAM ALDH2 AQP9 ARMC10 ATP2C1 ATP5MF ATP6V0C B4GALT7 BLVRA C16orf86 CA9 CD302 CD36 CDK2 CDKL5 CHEK1 CLDND1 CLMB CNEP1R1 COX15 CPB1 CPLX1 CPLX2 CPNE6 CTDNEP1 DCTD DHRS1 DNAJC4 DOLPP1 DYNLRB1 ECH1 EDN3 EIF5A ELOVL2 ENKD1 ERAL1 EXOSC1 FABP3 FBXO6 GCC1 GJA5 GJB4 GLIPR2 GLRX GLRX2 GPS1 GSTM5 HMGN2 HOXA1 HOXC6 HTR1E IFNA5 IFT70A IL1R1 IL37 IL9 ITCH ITK JAG1 KCNAB2 KCTD10 KCTD14 KIR2DL3 KLHL2 KLHL23 LCE3D LGALS1 LMO2 MAP2K6 MDH1 MECR MEOX1 MERTK MEST MGST2 MOB3C MRPL11 MRPS2 MTG1 NAE1 NCAPH2 NDP NFKBID NINJ1 NMNAT2 OGA ORM1 ORMDL3 PABIR3 PAH PATL1 PDSS2 PIGC PKM PKNOX2 PRNP PRR23E PSMC5 PSMD7 PTP4A2 RAB13 RAB5C RBP2 RECQL5 REXO2 RIGI RNF208 RSRC2 SCML4 SCPEP1 SDCBP SDHAF2 SEC14L2 SERF1A SERPINF1 SLAIN1 SLC39A1 SLC71A2 SMYD2 SNAPIN SOCS2 SPACA9 SPATS2 SPC24 SPDYA SPP1 STARD4 STING1 STOML2 STX11 STXBP1 SULT1B1 TBC1D22B TCP10L TEX30 TIMM8B TMEM100 TOMM40L TPGS2 TPRA1 TSSK1B TYMS UBA6 UBD UBR2 UCK2 UQCR11 UROS USP3 VAPB VNN1 VRK3 WDR25 ZG16B ZNF616
Column: mmc4.xlsx-S3_-_DRAs-Unnamed_20

Genes (55): AHSA1 AIRIM ATP5MF ATP6V0C BLVRA CD302 CDKL5 CLMB CPLX1 CPLX2 CPNE6 EDN3 EIF5A ERAL1 EXOSC1 FABP3 GJB4 GPS1 IL1R1 IL37 ITK KCTD14 KLHL2 KLHL23 LCE3D LGALS1 LMO2 MERTK MEST MRPL11 NDP PKM PRNP PTP4A2 RAB5C RECQL5 RNF208 SERPINF1 SLC71A2 SPACA9 SPDYA SPP1 STOML2 TCP10L TOMM40L TPRA1 TYMS UBA6 UBR2 UPP1 USP3 VNN1 VRK3 WDR25 ZNF616
Column: mmc4.xlsx-S3_-_DRAs-Unnamed_21

Genes (106): ABLIM1 ACTL7B AIFM2 ALCAM ALDH2 AQP9 ARMC10 ATP2C1 B4GALT7 C16orf86 CA9 CD36 CDK2 CHEK1 CLDND1 CNEP1R1 COX15 CPB1 CTDNEP1 DCTD DHRS1 DNAJC4 DOLPP1 DYNLRB1 ECH1 ELOVL2 ENKD1 FBXO6 GCC1 GJA5 GLIPR2 GLRX GLRX2 GSTM5 HMGN2 HOXA1 HOXC6 HTR1E IFNA5 IFT70A IL9 ITCH JAG1 KCNAB2 KCTD10 KIR2DL3 MAP2K6 MDH1 MECR MEOX1 MGST2 MOB3C MRPS2 MTG1 NAE1 NCAPH2 NFKBID NINJ1 NMNAT2 OGA ORM1 ORMDL3 PABIR3 PAH PATL1 PDSS2 PIGC PKNOX2 PRR23E PSMC5 PSMD7 RAB13 RBP2 REXO2 RIGI RSRC2 SCML4 SCPEP1 SDCBP SDHAF2 SEC14L2 SERF1A SLAIN1 SLC39A1 SMYD2 SNAPIN SOCS2 SPATS2 SPC24 STARD4 STING1 STX11 STXBP1 SULT1B1 TBC1D22B TEX30 TIMM8B TMEM100 TPGS2 TSSK1B UBD UCK2 UQCR11 UROS VAPB ZG16B
Column: mmc4.xlsx-S3_-_DRAs-Unnamed_22

Genes (170): ABCF1 ACTRT1 ADH1B AIRIM ALB APEX2 ARHGAP12 ATP2C1 AXL C16orf86 C18orf54 CACNB1 CAPRIN1 CASP7 CCDC32 CCT6B CD36 CD40 CDC23 CDCA8 CDK2 CDKL5 CHEK1 CISD1 CKMT1B CLCF1 CLMB CNDP1 COPB1 CPNE2 CSNK1E CSRP2 CTNNAL1 CXCL5 CYP4A11 CYP4F11 DCTN6 DDX4 DHRS1 DIDO1 DYNLRB1 EIF4E2 EPO ERAL1 FHL5 FLCN FUT1 GABRA3 GCC1 GINS1 GLIPR2 GLRX GNA11 GPS1 GRB7 GSN GSTA2 HRH1 HSD17B10 HSD17B3 HSPA1L ICOS IDH1 IL18RAP IMPA1 ITM2A JTB KCTD10 KIFC3 KIR2DL3 KLHL2 KRTAP26-1 LCMT1 LIMS1 LIN7B LRR1 MAK16 MAP2K6 MAPK8 MCM10 MDH1 MEAK7 MECR MEOX1 MIGA2 MISO1 MMAB MNDA MPG MRAP MRM3 MRPL52 MTCP1 NAE1 NCBP2 NDEL1 NDUFA2 NEK6 NIP7 NR4A1 NSL1 OTUB2 OXNAD1 P2RY12 PCGF5 PDK3 PKM PKNOX2 PLXDC2 PNLIPRP1 POLR2J2 PPHLN1 PRC1 PRCP PRNP PRR23E PRR30 PSMD7 PTGR3 RAB13 RAB2B RAP2B RBIS RBP2 RHPN2 RIGI RIMS3 RPS20 RPTOR RSRP1 RTL8C S100A8 SAMD8 SCML4 SERF1A SERPINB8 SETMAR SLC6A6 SMARCA5 SNRNP27 SPATA24 SPDYA SPP1 SRSF8 STARD4 STN1 STXBP1 TAGAP TALDO1 TMED6 TMEM92 TNIP1 TOMM5 TPGS2 TPMT TPRA1 TRAPPC9 TRIM17 TRIM21 TRIM43 TSPAN4 UBD UBQLNL UROS UTP4 UVSSA VMP1 VRK3 ZKSCAN7 ZRSR2
Column: mmc4.xlsx-S3_-_DRAs-Unnamed_24

Genes (62): ABCF1 ADH1B ALB ATP2C1 C16orf86 CD36 CDC23 CHEK1 CISD1 CPNE2 DHRS1 DYNLRB1 EPO GCC1 GLIPR2 GLRX GSTA2 HSD17B10 IDH1 IL18RAP IMPA1 ITM2A KIR2DL3 LCMT1 LIN7B MAP2K6 MAPK8 MCM10 MDH1 MISO1 MNDA NAE1 NEK6 NIP7 P2RY12 PKNOX2 POLR2J2 PRC1 PRR23E PRR30 PSMD7 RAB13 RAB2B RAP2B RBP2 RIGI S100A8 SCML4 SERF1A SLC6A6 SPATA24 STARD4 STXBP1 TALDO1 TOMM5 TPGS2 TSPAN4 UBD UPP1 UROS UTP4 UVSSA
Column: mmc4.xlsx-S3_-_DRAs-Unnamed_25

Genes (109): ACTRT1 AIRIM APEX2 ARHGAP12 AXL C18orf54 CACNB1 CAPRIN1 CASP7 CCDC32 CCT6B CD40 CDCA8 CDK2 CDKL5 CKMT1B CLCF1 CLMB CNDP1 COPB1 CSNK1E CSRP2 CTNNAL1 CXCL5 CYP4A11 CYP4F11 DCTN6 DDX4 DIDO1 EIF4E2 ERAL1 FHL5 FLCN FUT1 GABRA3 GINS1 GNA11 GPS1 GRB7 GSN HRH1 HSD17B3 HSPA1L ICOS JTB KCTD10 KIFC3 KLHL2 KRTAP26-1 LIMS1 LRR1 MAK16 MEAK7 MECR MEOX1 MIGA2 MMAB MPG MRAP MRM3 MRPL52 MTCP1 NCBP2 NDEL1 NDUFA2 NR4A1 NSL1 OTUB2 OXNAD1 PCGF5 PDK3 PKM PLXDC2 PNLIPRP1 PPHLN1 PRCP PRNP PTGR3 RBIS RHPN2 RIMS3 RPS20 RPTOR RSRP1 RTL8C SAMD8 SERPINB8 SETMAR SMARCA5 SNRNP27 SPDYA SPP1 SRSF8 STN1 TAGAP TMED6 TMEM92 TNIP1 TPMT TPRA1 TRAPPC9 TRIM17 TRIM21 TRIM43 UBQLNL VMP1 VRK3 ZKSCAN7 ZRSR2
Column: mmc4.xlsx-S3_-_DRAs-Unnamed_26

Genes (801): AADAT ABCA8 ABCF1 ABHD4 ACBD6 ACMSD ACTC1 ACVR2B ACVRL1 ACY3 ADAD2 ADARB1 ADH1B ADH7 ADPRS ADSS1 AEBP2 AFG2A AGER AGFG2 AIDA AIG1 AKNAD1 AKT1 AKT3 ALLC ALPK1 AMMECR1L ANAPC16 ANKHD1 ANKMY1 ANKMY2 ANKRD1 ANKRD37 ANTXR1 ANXA9 AP2M1 AP3M1 AP4B1 AP4M1 APEX1 APOBEC3C APOF APOL3 APOOL APRT ARFGAP3 ARG1 ARGLU1 ARHGAP24 ARL6IP1 ARL8B ARMC1 ARMC12 ARMCX3 ARMCX5 ARPC1B ASB13 ASB2 ASB8 ASF1B ASPSCR1 ASTE1 ASXL1 ATE1 ATG12 ATG13 ATP2C1 ATP6V1E1 AURKA AVPI1 AXL B3GALT4 BAG1 BBS9 BCL11A BCL2L13 BEND5 BEX3 BHMT2 BLOC1S6 BRAF BRAT1 BRINP1 BRME1 BSG BSND BTF3 BUD23 C16orf86 C18orf54 C1QTNF1 C1QTNF6 C22orf39 C6orf89 C8orf33 C8orf34 CA13 CA14 CABCOCO1 CABP7 CALM2 CALN1 CALU CARTPT CASK CASS4 CASTOR1 CAVIN1 CBFA2T2 CCDC43 CCDC59 CCDC82 CCL21 CCL26 CCL3L3 CD244 CD302 CD80 CDC20B CDC25A CDC45 CDC7 CDCA4 CDK16 CDK2AP2 CDK4 CDK5 CDK9 CDKL3 CDKN1B CEACAM6 CENPQ CENPS CEP72 CEP97 CETN1 CETN3 CFAP300 CFAP52 CGRRF1 CHORDC1 CHRAC1 CHST11 CIAPIN1 CIMIP4 CISD1 CKS2 CLBA1 CLIC5 CLPS CLTA CLUL1 CMAS CMSS1 CMTM4 CNOT7 CNPY2 CNPY3 CNTROB COPS7A COQ8A COX17 COX4I1 CPSF3 CREB1 CREM CRHR2 CSAG3 CSF2 CSNK1G2 CSNK2A1 CSNK2A2 CST2 CST4 CT45A3 CTDSP1 CTRB1 CTTN CUL1 CUL3 CXCL14 CXCL8 CYGB CYP1A1 DCLK1 DCTN2 DCXR DDX21 DDX55 DERL2 DHRS2 DHX16 DIMT1 DIRAS1 DIRAS2 DMPK DNAJB7 DNAJC27 DNAJC5B DNAJC8 DNALI1 DNM1L DNTT DPF2 DRG1 DUSP7 DYNC2LI1 DYNLRB2 ECHDC1 EDF1 EDN2 EEPD1 EHHADH EIF1 EIF1AY EIF3E EIF6 ELOB ELOF1 ELP6 ELSPBP1 ENO2 ENTPD3 ENY2 EPHA1 EPHA7 EPHA8 ERBB3 ERI1 ERN1 ETFB EXOSC8 FAM107B FAM13B FAM204A FAM219A FAM78A FANCI FAU FCN1 FGF12 FGF18 FGF8 FGFR1 FGGY FIBP FIP1L1 FKBP3 FLT3LG FMO5 FN3KRP FNDC4 FNDC8 FOXI1 FRMD8 FUZ GABARAP GABARAPL2 GABRA3 GAGE12G GAS2L3 GASK1B GATD1 GCAT GCC1 GCDH GCLM GGA2 GIPC2 GJB3 GLB1L GLIPR2 GLRA2 GNL3 GNL3L GNLY GNRH2 GORAB GPN3 GRK4 GRK5 GRK6 GSTO2 GTF2E2 GTF2IRD2 H2AC13 H2AC18 H2AC20 H2AC21 H2AC6 H2AZ2 H2BC1 H2BC17 H2BC21 H2BC3 H2BC5 H2BC9 H3-3B H4C9 HABP2 HADH HAMP HBS1L HDDC2 HDGFL3 HEATR9 HELLS HMGB1 HMGN3 HNRNPA1 HNRNPH3 HSD11B1 HSDL1 HSH2D HTN3 HUS1 HYCC2 IARS2 IFI30 IFI6 IFNA13 IFNA2 IFNA21 IFNA5 IFNA6 IFNLR1 IGLL1 IGSF1 IL10 IL18RAP IL22 IL23A IL26 IL27 IL2RG IL32 IL5 IL7 IMPACT ING2 INSR IPO5 IPPK IQCK IRAK4 ISG20 ITGB1BP1 ITGB3BP ITM2C JCHAIN JHY KASH5 KCNA2 KCNAB2 KCNIP1 KCNN2 KCNN3 KCNRG KDM8 KIF3A KIFC1 KLF3 KLF8 KLHDC9 KLHL6 KRT4 KRT79 KYAT3 LARP1 LARP7 LCE3D LDHA LDHAL6B LDHC LGALS1 LGALS2 LGALS3 LGALS7 LGALS8 LGI1 LIMD1 LIMK2 LIPT1 LLPH LMAN1 LMNTD1 LRAT LRRC49 LRRC59 LTAP1 LYSMD3 MACROH2A1 MAGEA10 MAGEH1 MAIP1 MANF MAP1LC3A MAP2 MAP2K6 MAP3K19 MAP3K20 MAP3K8 MAP3K9 MAP4K4 MAPK8 MAPK9 MARCHF8 MARS2 MAST2 MCRS1 MCTS1 MDK MEAF6 MED31 MET METAP2 METTL15 METTL27 MGAT4B MGMT MIF MITD1 MLX MMP13 MRAS MRM2 MRPL54 MRPS12 MRPS33 MRPS6 MRS2 MS4A8 MSN MSRA MTCP1 MTFP1 MTRES1 MUSTN1 MVB12B MYBBP1A MYF6 MYL1 MYLK3 MYO5C MYOZ1 N4BP2L2 NAALADL2 NAE1 NCR1 NDRG2 NDUFA11 NDUFB10 NDUFB11 NECAB2 NEIL1 NEK2 NEK4 NEK7 NELFE NFE2 NFKBIB NHP2 NKD2 NLRP2 NMI NMRK2 NMT1 NMT2 NOL7 NOP16 NPL NPM1 NPY NREP NRSN1 NTM NUAK2 NUDT9 NVL NXNL2 OARD1 OLA1 OR3A1 ORAI2 ORC6 ORMDL2 OTUD6B OTUD7B P2RX6 P2RY2 PACRG PAH PAK1IP1 PANK3 PAPOLA PARP11 PARVA PASK PCBD2 PCBP4 PCDHB16 PCNA PCSK4 PCTP PDAP1 PDCD7 PDE4D PDE6H PDE7B PDPN PDXDC1 PFDN1 PFDN2 PGLS PHEX PHF21B PIGK PIGX PIM1 PINX1 PKLR PLAT PMAIP1 PMP2 PNMA8A PNPLA2 PNPT1 POGK POGZ POLB POLH POLR1C POLR3D POP5 PPAN PPP1R16B PPP4R3A PRAC1 PRELID2 PRKG1 PRKRA PRL PRMT1 PRMT6 PRMT8 PROK1 PROZ PRR15 PRRC2B PRSS37 PSMB4 PSMD7 PTCD2 PTCD3 PTCHD1 PTPN6 PUS7L PWWP3A PYGB RAB10 RAB13 RAB28 RAB35 RAB3B RAB3D RABGGTB RALB RAMAC RANGRF RAP1B RAP2C RBFA RBM34 RBM38 RBM4B RBP2 RBPJL RCBTB1 RDH12 RDH13 RFC5 RFK RGS2 RGS3 RGS5 RHBDD3 RHOB RIMS4 RIOK1 RIOK3 RIT1 RMP24 RND3 RNF151 RNF4 RNFT2 RNH1 RNLS RNPC3 ROPN1L RPL22 RPL23 RPL23A RPL26L1 RPL29 RPL30 RPL31 RPL35 RPL36 RPL37 RPL38 RPL39L RPS15 RPS17 RPS20 RPS25 RPS26 RPS27L RPS28 RPS6KA6 RPS6KB1 RPS6KB2 RRM1 RRP15 RSBN1L RTN4 RUFY3 RWDD2B S100A10 S100A13 S100A16 S100A8 SAMSN1 SCFD1 SCP2 SDR16C5 SDR42E1 SEPHS2 SERAC1 SERF1A SERPINB1 SERPINE2 SERPINI2 SETD3 SFR1 SFXN3 SGPL1 SH3TC1 SIRT1 SIVA1 SKAP1 SLC12A6 SLC4A1AP SLC50A1 SLC66A3 SLC6A6 SLC9B2 SMAP1 SMCO4 SMCP SMIM11 SNRNP27 SNRNP70 SNX9 SOHLH2 SORD SOSTDC1 SP140L SPACA9 SPANXB1 SPANXC SPANXD SPANXN4 SPATA17 SPATA19 SPATA32 SPATA46 SPC24 SPIN2B SPRR2G SPRR3 SPRR4 SPZ1 SREK1 SRI SRP19 SRPK3 SRSF1 SRSF3 SRSF5 SRSF6 SRSF9 SS18L2 SSH2 SSR3 STAP1 STK32B STK40 STKLD1 STOML1 STX18 STX5 SUN5 SURF2 SUSD4 SVBP TAF1B TAF9 TAFA5 TAGLN3 TALDO1 TAOK3 TARBP2 TBC1D26 TBCEL TBXAS1 TCEA1 TCEAL2 TCF7L2 TERF1 TEX30 TFPT THAP1 THEM5 TIMCC TIMP1 TKT TLE6 TM6SF1 TMA7 TMEFF1 TMEM106A TMEM126B TMEM169 TMEM192 TMEM204 TMEM263 TMEM270 TMOD4 TMPO TOMM6 TOR1AIP2 TP53I13 TP53TG3 TPD52 TPGS2 TPP1 TPPP TPT1 TRA2A TRIM40 TRIM41 TRIM55 TRIM63 TRIT1 TRMT10B TSKU TSLP TTPAL TTR TWF1 TYK2 UBD UBE2D1 UBE2E2 UBE2S UBE2V1 UCN3 UPF3A UPP1 USP36 UTP23 UTP4 UXT VCY1B VPS36 VPS39 VRK1 WDR45B WDR5 WDR5B WNK3 YWHAB YY1 ZCCHC17 ZDHHC16 ZFPL1 ZFYVE28 ZMAT4 ZMYM5 ZNF239 ZNF24 ZNF346 ZNF501 ZNF706 ZNF8 ZNF880 ZSCAN26 ZSCAN31 ZXDC
Column: mmc9.xlsx-S8-Unnamed_1

Genes (705): AAAS ABCD4 ABHD11 ABHD17A ACOT8 ACSM3 ACSS2 ACTN4 ACTR3 ACTRT3 ACY1 ADAMTSL1 ADAP2 ADAT2 ADAT3 ADCK5 AGO2 AHDC1 AIFM2 AKR1A1 AKR1B1 AKR1C1 AKR7A2 AKT1S1 ALDH16A1 ALDH4A1 ALOX15B ALOXE3 AMBP AMMECR1 AMT ANAPC4 ANGPTL2 ANKRD39 ANKRD44 ANKS6 ANP32E ANXA1 ANXA2 ANXA4 ANXA7 APEX2 APMAP APOA1 AQP9 ARHGDIG ARHGEF5 ARIH2 ARL6 ARPP19 ASMTL ASPHD1 ATAT1 ATG3 ATP5PB ATPSCKMT AURKB B4GALT7 BARX1 BBOF1 BBS10 BBS7 BCL7C BDNF BKGD BLOC1S1 BLVRA BMERB1 BMP2K BMPR1A BMPR1B BPHL BPI BRINP2 BRSK1 BTN3A3 BUD31 C11orf52 C14orf119 C16orf78 C19orf73 C1orf162 C3orf18 C5AR2 CA5B CAMK2A CAMK2D CAPN5 CAPN7 CAPZA3 CASP7 CCDC127 CCDC32 CCIN CCL17 CCNB2 CCT6B CCT7 CD247 CD300E CD79A CDC42EP1 CDCA7 CDK18 CDK2 CDK3 CDK7 CELF1 CELF2 CENATAC CEP15 CERS6 CGB1 CHCHD7 CHD2 CHEK2 CHN1 CHTOP CILP2 CINP CKLF CLEC1A CLIC3 CLIP3 CLIP4 CLK3 CLPP CMBL CMTM1 CMTM3 CNDP2 CNIH1 CNP COPB2 COPE COPS2 COPS5 CORO2A COX11 COX14 COX15 COX6A2 COX6B2 CPEB4 CPNE1 CPNE2 CPNE5 CRAT CRIP2 CRLF3 CRY2 CRYBA1 CRYGN CRYM CSN1S1 CSN3 CSNK1E CSRNP3 CSRP1 CSRP2 CSRP3 CSTF2 CTBP2 CTDNEP1 CTSL CYB561D2 CYBC1 CYBRD1 CYP1A2 CYP26A1 CYP26B1 CYP2R1 CYP4A11 CYTH1 DBI DBNDD2 DCAF4L2 DCAF5 DCANP1 DDB1 DDI1 DDI2 DDO DDX19B DDX42 DDX49 DEFA5 DEGS2 DERL1 DHX40 DIABLO DIDO1 DNAJB2 DNAJB8 DNAJC30 DNAJC4 DNAJC5G DOK5 DPH7 DTNA DUSP11 DUSP13B DUSP14 DUSP15 DUSP21 DUSP4 DYDC1 ECH1 EDC3 EIF1AX EIF3L EIF4E2 ELAC2 ELAVL1 EMC9 ENKD1 ENOX2 ENPP7 EPB41L1 EPB41L5 ERG ESRRA ESRRB ETNPPL ETV4 ETV7 EVA1A EXD2 EYA2 F11R F8 FAH FAM120B FAM120C FAM133A FAM133B FAM156B FAM20B FAM50A FANCM FARSA FBXL12 FBXO8 FDCSP FGD2 FHL1 FHL5 FITM1 FMR1 FOXN3 FRMD3 FRMD5 GAGE1 GAL GALE GALNT7 GAP43 GATA3 GBGT1 GBP2 GCGR GCLC GCSAM GDE1 GHRH GJB6 GLUL GMDS GNAI2 GPATCH11 GPD1 GPS1 GPX2 GRB10 GRB7 GRIA2 GSDME GSG1L GSN GSTM3 GUCA1A GUCD1 GUK1 GUSB GZMM HAGHL HBEGF HCFC1R1 HCFC2 HIBADH HIBCH HLA-DRA HMCES HMG20A HMOX1 HNRNPC HOOK3 HOXA1 HOXB5 HOXC6 HOXC8 HPF1 HRH1 HS3ST1 HSD17B3 HSD3B7 HSPBP1 ICAM4 IFI27L2 IFT81 IGSF10 IL17RB IL17RE IL18BP IL1RN IL25 IL36B IL36G IL9 ILRUN IMPA1 IP6K2 ITPA IVD IYD JADE1 JAGN1 JMJD6 JRK KAT7 KCNAB1 KCNE2 KCNE5 KCNIP4 KCNJ2 KCTD6 KEAP1 KIAA0930 KIF12 KLC1 KRT36 KRTAP26-1 LDAH LDB2 LENG1 LIMCH1 LIPG LRRC42 LRRC55 LRSAM1 LXN LY6D LY6E LYRM1 MAEA MAGEA3 MAGEB1 MAK MAK16 MAL MAN1A2 MAP2K2 MAP3K14 MAPK1 MAPK14 MAPRE1 MARCHF1 MARK1 MARK3 MARK4 MBP MECR MED1 MED17 MED24 MED29 MEIS2 MEMO1 MEOX1 METAP1 MICU1 MOB3A MOB3C MPG MPHOSPH8 MRM3 MRO MRPL37 MRPS2 MRPS34 MRRF MTG1 MTHFD2 MTMR2 MTOR MYDGF MYOT NAA80 NADSYN1 NAGK NAMPT NANS NARS2 NCALD NCAM2 NCAPH2 NCF4 NDST1 NDUFAF7 NDUFB6 NEDD8 NEK6 NFU1 NGLY1 NIF3L1 NIPSNAP1 NLGN4Y NME7 NPM2 NR2C1 NSL1 NTRK1 NUDT1 NUDT2 NXT2 ODAPH OGFOD1 ORC4 ORMDL1 OSBPL11 OSBPL5 PAEP PALD1 PANK1 PAPSS2 PARD6B PARP3 PARS2 PCCB PCDHA7 PCIF1 PDCD6 PDGFRA PDLIM1 PDLIM2 PDLIM4 PDSS2 PECR PEX10 PFN2 PGM2L1 PGM3 PHF10 PHLDA1 PHYH PHYKPL PIMREG PLA2G10 PLA2G4D PLCL2 PLEKHF2 PLK1 PLK3 PLPP5 PLXDC2 PNKP POLG2 POMK PON3 PPHLN1 PPM1L PPP1R14A PPP1R8 PPT2 PRCP PRKAG2 PRKAR2A PRKRIP1 PRMT9 PRPF40A PRSS21 PSAT1 PSENEN PSMA4 PSMB1 PSMD11 PSME2 PSMG2 PTGR3 PTK6 PTPN1 PTPN7 PWWP2B PXDC1 PXMP4 PYCR1 QARS1 QPCTL QTRT2 RAB3IP RAB5IF RABEPK RAD23A RAMP1 RANBP6 RANGAP1 RAPGEF3 RAPGEF4 RASD2 RASGRP2 RASL12 RBP1 RBP5 RDH11 REM1 RETN RETREG3 RETSAT RFX3 RGS13 RHBDD2 RHOBTB3 RHOH RIBC1 RIC8A RLBP1 RNF112 RNF13 RNF170 RNGTT ROR1 RPA1 RPA2 RPAIN RPAP3 RPRM RPUSD2 RTF1 RTKN2 RTL8A RTN4IP1 RUNX1T1 RXRG S100A2 SAA1 SAMD10 SAMD4A SAMHD1 SCNM1 SCYL1 SDCCAG8 SDR39U1 SEC16B SEC23B SEC31A SERPINA4 SERPINB6 SERPINE1 SF3A3 SGK1 SH2D1B SIPA1L2 SLAIN1 SLC22A9 SLC25A11 SLC25A24 SLC25A26 SLC31A1 SLC35A2 SLC39A1 SLC52A1 SLC68A1 SLX1B SMAD1 SMG5 SMYD3 SND1 SNRNP35 SNRPB2 SOCS2 SP140 SPG21 SPMIP4 SPRY2 SRD5A1 SRPK2 SRRT SRSF8 SSR4 ST6GALNAC3 STAC3 STATH STK16 STYX SUCLG2 SYK SYNGR2 SYNGR4 SYP SYT4 TAP1 TARS1 TBC1D22B TBCK TCAF1 TCEAL8 TCP10L TEC TEKT3 TFB2M TGM1 THAP4 THEM4 TIA1 TIMM23 TIPE1 TLE3 TLL1 TM4SF4 TMEM109 TMEM143 TMEM167A TMEM17 TMEM176A TMEM18 TMEM234 TMEM252 TMEM254 TMUB1 TNIP2 TOMM40L TPH1 TPK1 TPM1 TPM2 TPM3 TPMT TPRA1 TRABD TRAPPC1 TRAPPC10 TRH TRIM15 TRIM43 TRIM44 TRMT1L TRPC4AP TRPM8 TRPT1 TSFM TTC16 TTC27 TTPA TUBA1C TWSG1 TXNDC9 TYW2 UAP1 UBA1 UBE2A UBE2J2 UBL5 UBOX5 UBQLN2 UBQLN4 UBXN10 UGP2 UMPS UNG URGCP USP2 VPS28 VPS29 VPS33B VPS52 VRK3 VSIG4 VTA1 VWF WARS2 WDFY4 WDR1 WDR33 WDR83OS WDTC1 WNT3A XIAP YKT6 YPEL5 ZAP70 ZBED1 ZC3HAV1L ZDHHC11 ZDHHC15 ZDHHC7 ZFAND1 ZFC3H1 ZFYVE21 ZKSCAN1 ZNF414 ZNF593 ZNF683 ZNF691 ZNF808 ZRSR2
Column: mmc9.xlsx-S8-Unnamed_2

Genes (66): ARIH2 ARPP19 BMPR1B C3orf18 CASP7 CCNB2 CD247 CDK12 CDK2 CENPL CPSF3 CSRNP3 DCTD DDX47 EMG1 ERF EVA1A GBGT1 GCDH GKN2 GSDME GSTM3 GSTO2 HBEGF HMOX1 HOXA1 HOXC6 HSH2D IARS2 IFI27L2 IGSF1 IL2RG JMJD6 KCNAB2 KCNIP4 LIMS1 LRRC42 MAEL MPG MRM2 MRRF NDUFB6 NR2C1 OR3A1 PDGFB PFN2 PIM2 PPHLN1 PSME2 PTGR3 PWWP2B RETREG3 RNF13 RNF170 RNF41 SERAC1 SP140 SPACA9 SPATA19 SPDYA STK36 TPM1 VANGL1 VRK3 VSIG1 ZRSR2
Column: mmc9.xlsx-S8-Unnamed_4

Genes (21): CPSF3 DCTD DDX47 EMG1 GCDH GKN2 GSTO2 HSH2D IARS2 IGSF1 IL2RG KCNAB2 MRM2 OR3A1 PDGFB SERAC1 SPACA9 SPATA19 STK36 UPP1 VANGL1
Column: mmc9.xlsx-S8-Unnamed_5

Genes (46): ARIH2 ARPP19 BMPR1B C3orf18 CASP7 CCNB2 CD247 CDK12 CDK2 CENPL CSRNP3 ERF EVA1A GBGT1 GSDME GSTM3 HBEGF HMOX1 HOXA1 HOXC6 IFI27L2 JMJD6 KCNIP4 LIMS1 LRRC42 MAEL MPG MRRF NDUFB6 NR2C1 PFN2 PIM2 PPHLN1 PSME2 PTGR3 PWWP2B RETREG3 RNF13 RNF170 RNF41 SP140 SPDYA TPM1 VRK3 VSIG1 ZRSR2
Column: mmc9.xlsx-S8-Unnamed_6

Genes (426): ABCA8 ABCF2 ABHD17A ACMSD ACOT8 ACRV1 ACTC1 ADAD2 ADAMTSL1 ADAT2 ADRM1 ADSS1 AGO4 AHDC1 AIDA AIMP2 AKR1A1 AKR7A2 AKT1S1 ALDH4A1 ALK AMBP ANGPTL2 ANKS6 ANXA10 AP4M1 APEX2 APRT ARHGAP12 ARIH2 ARL6 ARMC1 ARMC12 ASTE1 ATP5PF BACC1 BARX1 BCL2L13 BEX5 BHMT2 BLVRA BMERB1 BMPR1B BMPR2 BPHL BRAF C16orf78 C16orf86 C1orf162 C1orf174 C22orf39 C3orf18 C8orf76 CALCOCO1 CAPN7 CARTPT CASP7 CCDC106 CCL17 CCL21 CCNH CCT6B CCT7 CD247 CDC23 CDC45 CDC50A CDCA7 CDK14 CDK2 CDK5 CDK7 CDKL3 CEP97 CETN1 CFAP300 CHEK2 CISD1 CKLF CLK3 CMAS CMBL CNP COLEC10 COPB2 COPE COPS5 CORO2A COX4I1 COX6A2 CPLX2 CPNE1 CPSF3 CRYM CSRP2 CSRP3 CSTF2 CYP2R1 CYSRT1 DBF4B DBNDD2 DCAF5 DCK DDI1 DDX19B DGCR6 DNAJB2 DNAJB8 DYNC2LI1 ECH1 EDC3 EGFR EIF1 EIF1AX EIF1AY ELOB ENOX2 EPB41L5 EPHA8 ERN1 ERO1B ESRRA ETNPPL EVA1A EXOSC8 EYA2 F8 FAM120B FAM156B FAM194C FAM50A FDCSP FGF18 FGF8 FGFR1 FGGY FHL1 FMO5 FMR1 FRMD5 FRMD8 FSIP1 GAGE1 GAL GBGT1 GBP2 GCDH GCLM GDI2 GJB6 GKN2 GLB1L GLUL GNE GNL3L GPN3 GPX2 GRB10 GRB7 GRIA2 GSDME GSTM3 GSTO1 GSTO2 GUCA1A H2AC18 H2AC20 H2BC5 HADH HBEGF HCFC2 HDAC4 HDDC2 HELLS HLA-DRA HMCES HMOX1 HNRNPH3 HOOK3 HOXA1 HOXC6 HOXC8 HPF1 HRH1 HSD17B3 HSH2D HSPBP1 HTN3 HUS1 IARS2 ICAM4 IFI27L2 IFI30 IFNA2 IFNA21 IFNA6 IFNG IFT27 IGSF1 IGSF10 IGSF6 IL18RAP IL1RN IL26 IL27 IL2RG IL5 IL7 IL9 INSR IP6K2 IRAK4 ITPA IVD JAGN1 JKAMP JMJD6 KASH5 KCNA2 KCNAB2 KCNIP4 KCNN2 KCTD18 KEAP1 KIAA0930 KLK5 KMT5B KRTAP26-1 LDAH LDB3 LDHAL6B LGALS1 LGALS7 LGALS8 LIMCH1 LMNTD1 LMO1 LRRC42 LRRC59 LSMEM1 LSMEM2 MAGEA3 MAL MAP4K4 MAPK1 MAPK14 MBP MDK MECR MEIS2 MEOX1 MET METTL21A MKS1 MND1 MPG MRGPRF MRM2 MRPL52 MRRF MRS2 MTG1 MTHFD2 MTMR2 MVB12B MYLK3 MYOZ1 NAALADL2 NABP1 NAE1 NANS NCAM2 NCAPH2 NCBP2 NDUFAF7 NEK4 NELFE NFKBIB NGLY1 NKD2 NME7 NOL7 NPHP1 NPM2 NR2C1 NRN1L NSL1 NVL ORAI2 OSBPL2 P2RX6 PAH PANK1 PAPSS2 PASK PCBD2 PCCB PCTP PDAP1 PDGFB PDLIM2 PDXDC1 PDZK1IP1 PFDN5 PFN2 PHYKPL PI3 PIERCE1 PIM1 PLPP5 PNKP POLB POLG2 POLH POMGNT2 PON3 POP5 PPHLN1 PPM1L PPP1R16B PPP2R5C PRCP PRELID2 PRH2 PRKD1 PRKRIP1 PRMT9 PSAT1 PSMB1 PSMD11 PSMD7 PSME2 PTCD2 PTGR3 PTGS2 PWWP2B PWWP3A RABEP2 RALGPS1 REM1 RETREG3 RFX3 RIBC1 RIC8A RLBP1 RNF13 RNF151 RNF170 RNF32 ROCK2 RPA1 RPA2 RPAIN RPAP3 RPL38 RPS6KA6 RTF1 SCYL1 SDCCAG8 SDR16C5 SEC31A SERAC1 SETD3 SH3RF2 SIVA1 SLC22A9 SLC25A26 SLC5A2 SLC6A6 SLX1B SMYD3 SOCS2 SOHLH2 SP140 SPACA9 SPANXD SPATA19 SPATA24 SPRR2G SPRY2 SREK1 SRPK2 SSR3 STAC3 STX5 SUCLG1 TAFA5 TARS1 TBC1D20 TCF19 TFAP4 TGM2 TIMM23 TIPE1 TMEM126B TMEM143 TMEM18 TMEM204 TPGS2 TPM1 TPPP3 TPRA1 TRH TRIM17 TRIM44 TRIM55 TRMT1L TTC16 TTLL2 TTPA TUBG1 UAP1 UBQLN4 UBTD2 UNG UXT VEGFA VPS36 VRK3 WDFY4 WNK2 YKT6 ZAP70 ZNF740 ZRSR2 ZSCAN31
Column: mmc9.xlsx-S8-Unnamed_8

Paper: PMC12907111 (part 2 of 4)
